Paper: PMC10104878 (part 73 of 99)
Source: Rummagene, which extracts columns of genes from supplementary tables. Genes are given as human symbols even where the study used another organism, and not in the table's order.

Column: 41419_2023_5788_MOESM3_ESM.txt--Unnamed_511
Caption: on five independent GBM expression datasets for all the human TFs [33] (Supplementary Table **S2**)  Supplementary Table S2
Genes (192): ZYG11B CFAP410 SULT2B1 FRMPD1 CCDC7 ZBP1 PLCG2 ARK2C KCNA4 FCN2 PADI4 RNH1 GUCY2C ATP2B3 IGFALS FLYWCH1 LHX4 KBTBD7 RBPJL VPS26A BANP ZNF451 HMG20B DNAH3 CRH ZMAT4 SMAD6 CACNG5 HSPA4 PRKCH KCTD16 HS3ST1 CAPN11 POFUT2 ANAPC10 OCEL1 MEX3C AS3MT C10orf62 GALR3 DRC2 MRM2 SOX15 CYP4A11 PRKG2 DCLRE1A GFOD1 DNAJC5G TAOK1 PLXNA2 HAO2 PHLDB1 CACNG8 SPNS3 TAF1L CDC5L STAR RASA4 WDR62 PDXK CACNA1H POLE2 FSTL3 KHDRBS1 ACTG1 MSL3 SOX14 NLRP13 DUX1 RS1 UBE2A HCRT GGTLC2 CHPF2 RREB1 C2CD4B LAMTOR1 PPP3CA MCHR2 FGD5 NLRP1 SRC APOB CLCN7 NLRP14 RAB3IL1 SUV39H2 FUT8 UBXN10 PRLH REV3L CFI PPP1R16A RUNX2 C12orf56 MYH4 CCN6 FBLN5 CABP4 RAB17 RECK LBR TEF BRINP3 CXCR5 GOT1L1 EMC3 CYP2A6 PCK2 UCKL1 HPX LITAF BDH2 GOLGA7 AMELY PPM1B CHPT1 BECN1 GAK GPX5 BEX1 SERPINA4 SC5D NCR2 EDA GPRC5D LYNX1 CYP2B6 GAS2L2 CCKAR ROBO3 SPAG6 ANGPT4 RNASEH2B PKIA ABO SART1 HROB PRB3 RABGEF1 POFUT1 TPPP2 HYAL1 SNAP91 CPN1 ALKBH1 SLC7A8 TYMP ZNF217 GPAA1 TRPM5 CCL5 ADGRD2 NCOR2 LYRM7 PERM1 LSM5 TAX1BP3 RASIP1 ADAMTS20 CTBP2 BMP6 HCN2 ATP7B TMC2 PDX1 ZNF638 SUN1 MUC3B MAMLD1 MED14 H1-7 STAT5A CD5L TRIM15 SIX6 KRT16 LBX1 SERPINB10 DUSP12 SERPINI2 POMK MCF2L MCM3AP KIAA1755 PSMD11 MTFR1 CHRD MTCH1 UPK1A ARHGDIG INO80B

Column: 41419_2023_5788_MOESM3_ESM.txt--Unnamed_512
Caption: on five independent GBM expression datasets for all the human TFs [33] (Supplementary Table **S2**)  Supplementary Table S2
Genes (187): MINK1 CYB5A CARD10 SLC1A7 THAP9 SERPINB13 CYP2C18 UBE2J1 SMPD1 ADTRP SELE TRPM8 EIF2B4 CBLN1 HSPA4 PITX3 FER1L5 UBE2I MAGEB1 PLD1 RUNX1 ZFHX2 ZFAND3 PFKL ANKRD60 TNXB ZC3H7B SLC12A7 ECM2 DRC5 GRIN2D OMG CYP17A1 RTL6 PLP1 HELZ2 CREB5 PADI1 IRF5 IL38 RHAG GABPB1 PDIK1L RALGPS1 INSM2 NOS1 LY6D DNALI1 PRRG3 GRIK4 NPC1L1 ZNF471 FAM168B MYH13 HCN2 PDPN RNF31 WHRN SMPD2 CADM4 S100PBP APPBP2 TRAF6 SCNN1G STXBP5L SEMA6A TMEM268 HABP4 S100A12 CIB1 CCL17 ZBTB3 P2RY2 EPN3 ABCE1 ARL10 RECQL5 RPS28 FSCN3 OPN1SW STARD5 DHX57 C1orf56 DGCR6L KCNE5 ACKR5 SH3BP2 USHBP1 CASP10 LAMC2 MCUB KHDRBS2 ST7 GLRA1 NXNL1 GJA10 RLIG1 A4GNT COL5A1 AMHR2 TCP11 METTL9 CITED2 CCDC88A AVPR2 GSN HTR3B KRCC1 YJEFN3 GALNS ATXN7L1 MTHFR DMAP1 DNAH3 APAF1 THG1L PLIN3 SYCE3 SKAP1 GCNT3 SLC25A37 SEMA4F HECW1 PRP4K LRRN2 SUPT7L PRSS22 PRLR DCK RDH16 TMEM95 PNPLA2 NFATC1 LGR5 GOSR1 HSD11B1L GSPT1 MUC5B PIK3CD CLCNKB UTS2 GOLT1A CYP2C9 NUP210 TPSG1 SMOX PTGES2 SMTNL2 KRT33A UPK2 KDM2A RHOT1 TXNDC16 HELLS OR2C1 TDRD1 SPMAP2 CACNG6 HYAL4 C8A PPP3CB XDH DSCAML1 ITGB3 SH3GLB1 SPAM1 NUP54 MYH6 SLC50A1 SNCG CLN6 PSIP1 MAN1A2 CLEC14A C16orf78 F5 TMEM121 RNF183 MAN2C1 NARS2 TFAP2C FUT7 CLTA MTMR8 XRN1 TCF3 TACR1

Column: 41419_2023_5788_MOESM3_ESM.txt--Unnamed_513
Caption: on five independent GBM expression datasets for all the human TFs [33] (Supplementary Table **S2**)  Supplementary Table S2
Genes (196): MED13 PTMA AKAP8L SLC25A42 TRMT13 IL10RA PIK3R3 SPRN TPSAB1 OR2H2 FSTL4 SPAM1 LPA MAPK13 CACNA2D2 MYO7B SULT2A1 LGI2 KCND3 TFF1 EPCAM ADAM19 SIX2 DHX38 SIGLEC8 OGT AMBP PFKFB1 CD177 RUNX1 SPIB FTHL17 FEZF2 GRN ADH4 NUMA1 COX4I1 ASB13 PREX2 DAP3 THOC7 CYREN BEX1 OPRM1 GINS1 RPL4 SPMIP6 PHF11 ISX CAMSAP1 FIRRM AMOTL2 ICA1 TMPRSS2 CELSR2 RREB1 STAB2 SOCS3 IVL SEMA3B PPP1R16B CRABP1 HAO2 PUS7L MROH2A RNF133 KIR2DL4 HS3ST1 OPRD1 GJC1 LRRC7 INF2 TMEM95 TNS4 TMEM184A NPFF SPARC ZNF335 SPOP ZNF280A PPIP5K1 PAX4 CLCNKB MTA1 KCNH3 APOA5 CCDC184 BATF2 SOCS7 MRM2 DOK1 ANP32E KCNS1 WDR53 HCRTR1 FIGLA CACYBP TUBB1 SCGB2A1 KRT33A FHIP1A ZNF41 DLGAP1 MYBPC3 LARGE2 USP29 PMEL ZDHHC19 GCLM NEUROG2 FBXO11 CCN4 SPCS1 SAMD1 NOL8 CDC27 MYO18B PARVG NKAIN3 TSSK6 SFXN1 HS3ST5 LMNTD1 PIK3CG MYL2 CELA3A NKX6-1 OPA1 SLC16A5 SASS6 RGS11 RHO IL19 TMEM63B CASR CYP2A6 GPD2 PIDD1 SPDEF DISP2 CLCN7 SH2D1A TTLL3 NOX1 B3GNT4 CAPN9 CTAG2 SART3 SLC71A2 RPL3L CCDC40 GHRH RPRM TACSTD2 TTLL10 CLTA CCT2 P2RY2 ABCD1 CTRC PALB2 NOVA1 RPAIN ACE FUZ PRDM5 SEH1L RGR GYPA GSTA3 DPYD KSR1 TM4SF1 LPAR3 CNOT6 NPEPL1 EMX1 HLA-DMA UCN3 PELP1 KIF1C SNRPE SLC22A11 MTMR8 HES7 TNNI3 PLEKHB2 AMELY TSPAN6 CD40 FXYD5 BSND MADD C14orf119 SGCG MRPL22

Column: 41419_2023_5788_MOESM3_ESM.txt--Unnamed_514
Caption: on five independent GBM expression datasets for all the human TFs [33] (Supplementary Table **S2**)  Supplementary Table S2
Genes (202): TM6SF1 LYST IQCC TYW2 FUS CCPG1 AGGF1 NOX3 PRKACB SLC49A3 HTR6 PCDHGA3 WDR5B PSG9 SLC22A23 EXOSC3 OPCML SEC14L5 RABL6 LMAN1L CIMIP4 POLR2A WDR64 MGAT5B HNRNPC SYNGAP1 SLC1A7 SPINK2 CYP2S1 IFNA6 TSPO2 FCAR TBX4 KATNBL1 FUT2 EVA1B IL36R BACE1 LRTM1 VEGFB SLC19A3 VIPR2 PTGER1 RNF185 SPTBN1 ZC3H7A CXCR3 LTA ATP13A3 CD3G SMG5 SPX MGAT3 COQ8B SRPX2 EXOC3L2 CLEC1B TNKS NONO RPF1 THPO TMX1 NXPE1 LCN8 MTAP SRD5A2 E2F4 GOLGA6A PHYHIP REC8 DIAPH2 ABCC5 HES2 MS4A6A RPL38 PADI1 OLFML2A MEST BHMT CASP14 UBE2O PHLDB1 SLC17A6 TNXB LMNB2 SPATA20 LGMN POLD1 ACOD1 PRDM15 DMAP1 DEFB118 EXPH5 FCN2 MYO15A APOC3 ZFAND1 ATN1 IRAK4 CA5B BCL2L2 DOHH LFNG GJC2 PPM1M SPIB TRIM10 CEP126 KCNJ12 TTF1 SLC6A15 WDR77 ERBB3 TACSTD2 NPHS1 S1PR2 BEX2 TEX13A FAM186A MYOD1 KLK2 KIRREL1 CXCR5 SQSTM1 SLC22A8 SRC TDRD5 ZIC1 RAB6A TGDS EIF3L GPR68 CACNA1D ADCY6 NUP214 EPX SCNN1B PHF6 GRN SLC34A3 CHD1 KIFC2 FERD3L TPST2 PCSK6 KRT81 REPS1 GNG7 RAX RNF121 AKAP8L ALOX12B RNF150 KCNA2 QTMAN SOX30 PLIN4 ARHGAP5 CNMD CHCT1 PAX5 HAVCR2 TNS4 ADH5 TDRKH QRICH2 RGS3 NKD1 RPL13 TMA16 ATP13A5 LTBP2 BRICD5 OBSL1 POF1B RPL22L1 SH2D3C PHYH WNT4 TSR3 HBZ EXTL1 CEP44 PRKCG ADAMTS7 MADD GHRHR ZSWIM8 SNAP23 CHRNA3 HYAL1 TSNARE1 KIF1C PPP1R2C PPP5C MPV17L CLDN9 SLC67A1 PLEKHJ1 ELAVL4 IL1R2 WFS1

Column: 41419_2023_5788_MOESM3_ESM.txt--Unnamed_515
Caption: on five independent GBM expression datasets for all the human TFs [33] (Supplementary Table **S2**)  Supplementary Table S2
Genes (194): C19orf33 C8orf74 CFAP157 ZC3H14 EML3 RNF17 APIP CIMIP2C ITGB6 SMAD6 NPC1L1 PGAP4 FUT3 TMEFF1 TM4SF5 KCNK3 NDST4 CDC73 HEG1 RTN4RL2 CMTM6 ZCCHC8 TBX6 APAF1 ARFGAP1 RARRES2 TAS2R1 RXYLT1 DSCAML1 TIAL1 CORT TSACC SMDT1 EPHB4 SYNGAP1 HTR4 WDR6 PTPN14 IQCF6 ORC4 FOSL2 CSN2 EPCIP KCNH6 NFKBIZ NR2E3 GUCA1A ARHGEF17 ARHGAP32 RCN3 SDK2 PDE8B JAK3 MLLT10 KIF17 RPL30 MORN1 RPS13 ZNF407 SP7 PPP2CB PAX7 CCDC82 AKIRIN2 AMHR2 PBX1 CCN4 CAPN9 TAF1L HTR7 BFSP1 SLC16A8 CHP2 ADARB1 SH3BP5L KDM1A MTMR1 CFAP74 SPINK2 TSSK2 SERPINB6 PEG3 NECAB3 BRWD1 NEK8 GABRQ BCAT1 NOTUM CCNJ LAMC2 CBARP P3H2 TMEM45A R3HDM1 ESRRB VAMP4 CNDP1 VPREB3 PLA2G3 ALDH3B2 MOSPD2 GUCY2C FYCO1 ZNF287 RAP2B UTF1 PCDHA6 TCAP ARHGAP31 IGSF9B ECM1 ANK1 CARTPT EFR3B HPX EPS8L1 MOV10L1 NXPH3 MRM2 PITX3 PTPN12 EI24 PLCG2 NFKB1 SLC22A8 SRD5A2 PRKCG S100A1 ARHGAP33 DGCR2 SLC39A8 JCAD SH2D1A MEGF6 LARGE2 FAS SPAG11B CACNA1G NEGR1 TXN PLLP COL27A1 GPC4 ZNF79 INSL5 MBIP RHAG ADAM20 ANKRD53 KCNB2 COA7 OXER1 WNT6 FUT2 FIP1L1 LTA PLCB1 DAXX ATOH1 PPFIA1 CASQ2 VIM ASAP2 SLC25A10 SDF4 FHIP1A SPINK4 SORBS2 HBS1L GYPB AQP3 SNRPB IFNA8 DYNC1LI1 PDE4C COL4A3 OXTR C8G MVB12A NID2 TPSG1 CCDC70 OPN4 FXYD2 FGF9 PGLYRP4 USP49 COL2A1 MYO1A MUL1 ZNF771 LYLDT1 RASSF9 SNTB1

Column: 41419_2023_5788_MOESM3_ESM.txt--Unnamed_516
Caption: on five independent GBM expression datasets for all the human TFs [33] (Supplementary Table **S2**)  Supplementary Table S2
Genes (194): TCF3 MAMLD1 ATP2A3 DSC1 XPNPEP2 ECEL1 GPX2 SPTSSA HLA-G PDILT IKBKB GLRA3 BAIAP2 FADS2 A1CF RHO CER1 RIMKLB TCEAL4 ARHGAP9 CFB SRGAP2C ZNF763 PPP4C SNX12 DKK4 PTPRH P2RX5 WNT1 TOMM34 POLDIP3 ACAD10 CNOT6 UPB1 MPZ RPS5 PTK7 PSG3 SLC25A24 MRFAP1L1 SAFB2 ZNF221 SPINK5 ATP1A4 KCNA6 MAPK11 ETFA CRYGA ADCY1 UIMC1 SYNE1 LCAT TCEAL9 ITPRID1 RGS6 DUSP14 RRP1 TMA16 XPNPEP1 S100B EVPL PLD1 SIGLEC7 COX6A2 PGGHG TSPAN9 THNSL1 SCAF8 PIK3CD DLGAP2 PHF3 NETO1 NUDCD3 TM9SF1 GGT5 BUB1 BPI SPAG8 SERPINA4 NUP37 CNGA4 RNF138 FCMR HEATR1 FOXN4 SH2B1 NPR3 FGFBP1 RASSF7 SEBOX HLA-F PBOV1 ADCY3 AMN ADGRE2 KPLCE RPS13 FATE1 NOP10 EDDM3A GART PCDHGC5 CMTR2 SLC35A3 GPS1 SLC26A1 NKD1 TTK SCN4A GJA8 ZCCHC24 DEDD LILRA1 HFE CASKIN1 GARIN4 ADSL SLC25A47 TPH2 TYROBP KCNG3 IL1RAPL2 HTR1A COPE CHRNA3 ZNF518A OXCT1 CNFN SEMG2 FCRL2 MBD2 KCNN1 FAM234B TEX38 IL27RA CKAP2 MEST CRACDL MSMB SCNN1A MRTFA LENEP SPINK4 FHIP1A TBL1Y TCL1A KLF17 ACTR8 ACKR3 MAGEB3 FUT7 RAX PRRT1 FBN3 LRIT1 IFNG CLRN1 TP63 IBA57 CCN5 PDIA6 WFDC9 XCR1 ACTR6 PRPF40A FBRS PTPN5 MTMR11 TNNC1 ARSJ SYNGR1 RPLP0 PRR30 TREML1 MYO7B PSG4 ERP44 MCF2 ADCY4 NSL1 PDE8B GGN SLC44A4 AP2A2 LAMP3 GAR1 KYAT1 GJB5 GSTM1 TAS2R4 OSBP2 RFX1 NPDC1 MS4A12

Column: 41419_2023_5788_MOESM3_ESM.txt--Unnamed_517
Caption: on five independent GBM expression datasets for all the human TFs [33] (Supplementary Table **S2**)  Supplementary Table S2
Genes (194): MAP7D3 ZMYM4 MACF1 SIRPA RHOD GTF3C5 XPO4 WIPI2 SPINT1 BEST2 RGS18 MC5R ELK4 ZNF428 CTSG GNAT3 VIT WNT2 DCUN1D4 SLC12A4 ZNF280D POLR2A FXYD5 CPT1A XDH ZNF335 COMMD4 EPHA2 MAP1A LRIT1 BUD31 LGALS2 VWA5B2 IL11 MUC4 CAMK4 MROH7 GRIN1 GLYATL1 FXYD3 RELCH SEMA3D NRL RPS14 MYH4 RPL27 ARHGEF16 UROC1 ANGPTL4 EXTL1 NDUFC1 ADAMTS6 PIK3C3 SLC6A2 MSC REPS2 ATP9A ANKRD6 CHRNA9 CTAGE1 IL36R LDHA SERPINB13 APTX PCDHGC4 KLHL42 ADAM18 MESP2 ATP6AP2 DEPP1 OTUD5 LHX5 HOXA11 DCLK2 KDM4B RPAIN GDF11 SECTM1 P2RX2 SLC25A19 PAFAH1B1 SOX9 PKD2L1 PREPL ADIPOQ PFKFB4 MICAL3 XYLT1 PNMA6A SETD6 PHF7 PCBP4 ZNF687 ECE1 HBQ1 MSTN SLC7A10 TYMP SLC45A3 SPP2 HDGF AK2 PCOLCE GSG1 PCDHA5 TAS2R1 JPH4 CDK5R1 SZT2 SNAP91 LZTFL1 TBX10 ALOX12 LMAN2L TNFRSF25 SLC30A2 TMEM234 IGHMBP2 RXFP2 ARFGAP3 CDK8 KMT5C SPTAN1 SYT5 CBLN1 PKP2 CPNE7 ZC3H7B HOXB5 OGFOD2 TSACC IL19 SHQ1 TBL1Y APOC2 AGRN FPR3 ATAT1 RPAP3 UBE2J1 CUX2 TNR RNASE4 LHFPL6 TIAM1 HIP1R IHO1 SH3BP2 FOXN4 SLFNL1 SLC45A2 LAMTOR3 CLEC2B AMN SLC2A4 CCL25 PUS7 ZCCHC10 TMPRSS2 BAX TEX11 SH2B1 C11orf24 RNF43 GNA15 KIR2DS3 ARHGEF7 CD40LG PTBP2 MED13L CNGA1 MYO19 TIMM23 CCDC85B GABRB2 KCNS2 GPRC5D BSDC1 SFTPB KSR1 NCR1 ADAMTSL5 MYBPC3 LRRK1 SPINK1 ZNF875 GIPC3 H2AZ2 WRNIP1 SMTN NTSR1 TM9SF4 H2BC14 PRMT8

Column: 41419_2023_5788_MOESM3_ESM.txt--Unnamed_518
Caption: on five independent GBM expression datasets for all the human TFs [33] (Supplementary Table **S2**)  Supplementary Table S2
Genes (191): CAST KLK7 H2AC15 DCLRE1A MAP3K19 TET2 OSBP2 TENT5A DBH DHRS2 IL36R OSGIN1 MYH9 KDM4D GJC2 IL17RC POGK CYP3A43 RNASEH1 SLC22A8 MLLT3 TFAP2B APOBEC1 RPS11 ELMO3 CDC42 MYOZ3 GAL3ST1 SHCBP1L COX6A2 ACOT6 RNASET2 CLC DEFB125 CCKAR RHOD ACLY ENC1 OSBPL10 CRBN PITPNM2 EDNRA DPP10 NRG1 FKBP1B ARL2BP MUC5AC PACS1 FERMT2 SPP2 EPB41L1 FAM170A PSMB8 ELP1 PARD6A SLC6A12 SLC24A2 MGAT3 BMP6 IL12RB2 CIMIP1 GLP1R ZNF789 EIF2AK3 SLC16A10 GSK3A TCOF1 MMP20 SERPINB8 ZC3H15 BSND MOB3B MAPK1IP1L AGBL1 MICAL3 NR0B2 LAMC2 RXFP2 CEP57 PTMS TAS2R7 HNRNPU KLHL31 CKM CD8B HK3 PRRG2 TNPO2 PLD1 GPR84 LMTK1 TBX10 SLC5A1 PHLDB1 ATF5 PGK2 CACNA1F IL17A KRT18 SLC37A4 FAM3A SPRR1A KLK1 CADM3 TEX11 NOL4 FNDC3A PRDX4 VAMP5 SPINK2 TSGA13 PLA2G2D C3orf22 OTUB1 RIOK2 RASGRF1 GRM2 CLEC4G TRAPPC10 TYROBP PASK PRPF38B OTUD7B C6orf58 COPZ2 TEX13A FES TLK2 CARD10 TBCCD1 PRDM1 OLIG2 TIMM17A GABRA6 CEP76 H3C11 TBX4 TFAP2D OPN5 EPHB1 FZR1 CTBS HNF1B BUB1 ZSWIM1 GFRA4 PIN1 KLK3 ACTR1A PSME3IP1 ZBTB25 PLCB2 LILRA1 ASNSD1 CUL3 TCN2 TAFA2 CALY PIM2 RAB5B DCST2 PASD1 SYNGAP1 FGF3 SERPINB13 KSR1 NCK2 PERM1 STAU1 MYO7B TMEM35A BIVM TADA2A MAST2 BRS3 ZNF771 FBXO38 CLEC7A FAM114A1 FARS2 PLAC9 KLK15 ESRRB RHOF CIAO1 TMEM92 SERPINA2 COLGALT1 ADAM8 JAG2 PLA2G3

Column: 41419_2023_5788_MOESM3_ESM.txt--Unnamed_519
Caption: on five independent GBM expression datasets for all the human TFs [33] (Supplementary Table **S2**)  Supplementary Table S2
Genes (194): SALL3 GABRE MYDGF TMPO NCR2 FAT2 ARHGEF3 SLC15A3 ABCG5 SYMPK GART OAS2 SELENON RAP1GAP PPT2 WDR93 THG1L DPPA5 PARP11 APOBEC3G OSBPL9 IRF4 TGM1 ISCA1 SRGAP3 CALCOCO1 SMYD1 SHOX2 MAX EXOC3L2 MAGEE1 CCKAR SHC1 EPHB4 ADRA2C ALAS2 MGAT5 EPPK1 AGXT2 GPR52 STAB2 IKZF1 BLTP3B QRICH1 POMGNT1 ZNHIT6 SSTR4 PRDM11 BLK LMTK2 MRM3 POU3F1 SLC5A5 NCLN DTL TMPRSS4 QKI POLR3G SDK2 SLC6A4 TNPO2 HOXB8 HCST SLC6A7 TEX101 TP53I3 WDR48 SIGLEC7 FHIP2B NLGN2 OCA2 RHOH GZMH AKAP11 MUC5AC S1PR5 CACNA1E KCNC3 ABI1 TRIM31 IL19 RHOT1 SECISBP2 STMN2 DUS2 PTPRD USP6NL ATP6V1G1 HRK PRPSAP2 FAM3B NR1H4 SCAMP1 TACR1 SLC6A2 DGKZ ABCG1 ZDHHC24 CACNA1S ZBTB32 ODAD2 KLHL35 LIMS1 ATXN3L SIRPD RNF17 AGBL4 FOXP3 LIF HDGFL3 ZFP41 MYBPC3 MORC4 MBD2 NDUFA8 ADRA1A NR6A1 GRIN1 ENC1 LPA B3GNT3 JUND CYP2D6 AGRN FAM186B SEC22A FBXW4 LCE1E HERC2 SVEP1 PEPD RASL11A C16orf78 LHX4 TASP1 GADD45B BNIP2 GUCA2A PLSCR2 CBLN2 TERT RAB5B TBX6 FN1 ASCL1 COL4A2 POU2AF2 RIMS3 DCTN2 SNRPB2 IL16 CA1 LGI2 GLRA3 IL17C PKP1 FGF8 ZNF215 C14orf93 ZSCAN20 TPM2 SRD5A2 MRPL43 SIM2 CNN2 KANSL3 RUNX2 PLCH2 TRPM1 RAB6A NT5DC2 ZNF324B NUDT21 TRIM27 GK2 CAND1 TAS2R13 OAF ITGB7 KSR1 PIGF GNAS BSND ICAM3 RAET1E ACOT6 CRH DRD3 TEX11 CACNB1 RBM8A LSM4 HS3ST5 CST9

Column: 41419_2023_5788_MOESM3_ESM.txt--Unnamed_520
Caption: on five independent GBM expression datasets for all the human TFs [33] (Supplementary Table **S2**)  Supplementary Table S2
Genes (195): CLEC7A PSD ZACN CAPN10 SYT12 MRNIP CEP57L1 CASK THBS1 BARHL1 TEX11 PPP1R3F LTB4R2 BRIX1 PITX1 SSX2IP PHOSPHO1 ZC4H2 TBCA TMEM63A CEACAM19 URI1 IL17A THRA MRPL13 TGM4 RIMS1 TFAP2B SNX9 ZWILCH ZSWIM1 NANOS3 IL36A MYCL RABL6 MZF1 FTCD STAP2 SLC9A2 KCNK7 RRP1B SFRP5 RINT1 FLOT1 SMAD4 GRM1 KIAA0232 CIB2 SPOCK3 OR4D2 BCS1L CADM3 PARD6A HIP1R ACOX2 FAM13B PADI1 SOCS1 SLCO2A1 TEX47 EXOC3L2 IRF5 PGAP1 HDGF NPAT PRLR DNHD1 CA1 TNFRSF4 ST8SIA2 SIX2 CAB39L ALDOB NMRK2 PROKR2 ZNF516 RANBP17 ALDH1A2 TRADD TLE3 NEK9 TRIM31 RPL17 GLCCI1 RNF138 IKBKB HERC1 FERD3L PSTPIP1 SOX14 ECI1 NCLN GUCY2F DLEC1 KCNH1 TMEM179B NDST3 TM4SF1 IPO4 CALCOCO1 MRTFA MAPK15 AMHR2 SGSM3 IGDCC3 APBA2 ZNF623 GCLM GABRQ CYTL1 G6PC2 RAX PRRG3 NOBOX PRKCD MRPL48 MICAL2 FKBP15 PDC MADCAM1 ADGRB3 PLA2G1B NR1I2 RFTN2 MIP P4HA2 GTF3C2 TASOR2 CDK5R1 NCR1 SUSD6 SUGP2 GPR21 TMEM134 PRL AK1 CSF2RB CPNE7 FAXC TSPO2 ALDH3B1 CRHR2 DMXL2 CD40LG SSTR1 PCDH1 CACNA1B GYPB LTB SIGLEC9 SPTBN5 TRIM50 LINS1 GJB4 H1-7 CARD14 TM4SF5 SAMD3 PPP1R2C DLGAP2 MUC1 SRPX C2orf81 EBF4 ZBTB1 PLSCR3 SLC22A7 SIGLEC6 SLC5A1 TREML2 PMEL PANX2 FAM162B TFAP2D KLK7 PIK3C2G NUP160 CREB3L2 CXXC1 TNFSF15 LBP NOL9 DNAJB12 FXYD3 ZFP2 SNX2 ENG CILP CDH16 ROS1 RAB27A GAS2L2 DLX4 SLC6A13 FER1L5

Column: 41419_2023_5788_MOESM3_ESM.txt--Unnamed_521
Caption: on five independent GBM expression datasets for all the human TFs [33] (Supplementary Table **S2**)  Supplementary Table S2
Genes (202): CST9 FGA LMF2 ST7 RAB30 BMP8A CRP NENF MYBPC2 SLC7A4 HTR1B PARP16 UAP1L1 DRP2 PTBP1 RAP2B PA2G4 CMC2 POF1B PDE8A PMEL ZNF384 GLI2 GJA8 ST14 SPATA19 PNMA3 JMJD6 SCN1A AMDHD2 NUAK2 SPATA2 CYP1A2 SMPDL3B CHRD ZNF469 RNF2 NSUN7 PAPOLA AKAP8L MAP3K14 SH2D1A EPN2 EPB41L1 PLA2G2D AARSD1 SLC6A2 STMN3 ZIC5 TMEM39A SASH3 EXOSC2 GTF2A1 RNASE6 HR LAMB4 SLC22A8 NEDD9 GLA SRD5A2 CLTCL1 BMP7 PKN2 ARHGDIA FLT4 LMO7 CIDEA BSN PTX3 CRYGC YJEFN3 ICAM5 SP100 GRAMD1A FZD4 H1-5 RNF122 SNX29 TAL1 TBC1D2B PLD2 IL5RA MYEF2 ANKRD46 CDHR2 MDC1 TMPRSS2 TNFRSF10C RPL14 ABCA4 ABCB5 SPATA32 FGFR1 ADGRF5 CNTNAP2 PDZD4 MMP15 ZNF821 AIMP1 PRLR STARD5 NEBL PTPN12 SCLY GAGE1 BSND APCS COL6A1 ACSL6 MTCL2 ADARB2 HNRNPR PTGER3 WNT11 NUP37 FGFR4 UROS PKP3 CARD10 PRDM13 NDUFAF7 GABRR2 ZNF215 ADAMTS20 YY1 MAB21L4 PTPRB UFM1 NOS1 NAGLU ITGAX SCAF1 CNOT9 USHBP1 ADK SEC31B PURA HOXB13 TFDP3 PHKA1 TMEM131L TEX13A DUOXA1 LTB4R2 SGCA GNAT1 SYNJ1 LHX4 KRT31 TEX14 PDGFB PDE11A CSTA CMTM4 GRM4 OR4D2 NKX3-1 ATP2B3 NRIP3 TACSTD2 IFNB1 PYY TMEM267 LIN9 TSPAN9 TRA PAK1 AKR1C1 PGLYRP4 TEX264 CCL17 IL36G SLC5A5 KCNN3 SHANK3 SNORC ERRFI1 AK8 ABCC3 TBL1XR1 SLC9A3 SLC12A4 GGA2 OR2H2 USP3 SGCD KLK4 FDX1 SSX1 APTX KIF1C SMTNL2 RBSN ITPR3 HTR4 NR6A1 DSG3 TFR2 HNRNPA2B1 TRPV3 SRPRA GRIK5

Column: 41419_2023_5788_MOESM3_ESM.txt--Unnamed_522
Caption: on five independent GBM expression datasets for all the human TFs [33] (Supplementary Table **S2**)  Supplementary Table S2
Genes (199): CHMP5 BSPRY MBD2 MECP2 STC2 RAPGEF2 TMEM63A CRYBG3 RPS6KA3 SMAD6 KRT17 CALCOCO1 CHMP6 IFNA6 PIGT PRLH SLC9A3 HRH2 RORC GATA5 TNFRSF10D EHBP1L1 GAREM2 AKAP9 BMP1 SLC43A3 GPR15LG ACOT7 FAM124A PPM1B ACTA2 SFTPB TCF3 CD79A SLC34A3 ATRN TNNC2 DEPDC5 OTULINL CD302 GAK RRP15 DNAI4 TSC22D1 NEUROD4 CD209 LIN28A ALAD TEX14 ITIH3 SPPL2C TRRAP CXCR5 NPM1 RBSN GJB3 GRHL1 RBM39 PDHA2 FATE1 COL6A2 SNX9 FXYD2 IL11 SPAG11A ZNF589 SH3GL3 RRP1 NHSL2 CELF4 BDP1 OPRL1 FZD9 PTCD2 URB1 SCN8A CABP5 ZNF440 TMA16 USH1G ACTL6B SLC9A2 OR1Q1 RAB3IL1 SYT7 FGFR4 LECT2 HABP2 PTPRM GAD2 TNFSF14 LPO TMEM184C DYNLT2 SLURP1 ZNF808 TOR1B ITGA11 FUT6 KLK14 PKIA AP5Z1 NAAA RXFP3 RAI1 CCL28 AFAP1L2 RHBDL3 SPRED1 PAAF1 RND3 ZC2HC1A MIXL1 TACR1 HPS4 ZNF142 NARS1 FBXL19 ITGB1 CABP4 MINK1 PRKCSH COL3A1 BAIAP2L2 OXCT2 RPA3 CSF2RB CETN1 ASB11 IL1RAPL2 XPO1 PRSS8 ARHGEF7 BAZ2A DOK4 ARR3 CCNT2 LRCH2 RTP4 SLC6A16 MGAT3 LENEP B3GNT4 ZNF34 CXCL13 MKS1 TACR3 NR2F6 UCN2 KLK2 OR51B4 UBTD1 GAL3ST1 RIPK2 CLDN9 HNF4A ST6GALNAC2 GPD2 ZP2 REEP2 SNRPD3 GRIK1 PCDHB1 POFUT2 COIL CDK15 NRL TRIM21 SLC13A2 PCM1 PRICKLE3 PLCH2 CACNA1G CHRNB2 KCNH4 RPL39L THAP3 HR ZNF224 GJC2 ZSCAN31 NRG2 SSX3 RNF38 POLL HNF1A PPFIA3 TNP1 PDE6A SMC1A CADM3 LPA PNLIP KRT9 GPR173 ADISSP SNRPE MAST2 SEC14L2

Column: 41419_2023_5788_MOESM3_ESM.txt--Unnamed_523
Caption: on five independent GBM expression datasets for all the human TFs [33] (Supplementary Table **S2**)  Supplementary Table S2
Genes (195): HR RMDN3 ZNF232 AHCYL2 PRSS3 KRT72 FUT7 ALOXE3 ADCY2 SCARF2 SRP72 PVALB ABCC3 WIZ ST8SIA2 OR52A1 NSD3 PPP1R3F DNAH3 C2orf42 MAGEB2 PLA2G6 IMPG1 CACNA1I TMC6 IGL IL23A CFAP74 VPS36 SMOX NRL C4orf17 RUNDC3A FZD9 KIAA0513 ARHGEF15 FZD5 ERVW-1 SPRR4 ANKRD53 HTR3A BCL2L1 MAPK4 CLEC7A PPIL2 SLC10A3 C11orf58 MARK4 CDKL5 BSND FOXA2 NRG1 RBM47 KNDC1 SEMA3F FGF22 DNPH1 GLRA3 XAB2 ADGRF4 NOTCH2 ABCA2 LIN7C BACH2 SLC26A3 IL1RN RORC PDK3 IL17A RAB3IL1 FOXN3 RFTN2 TNNT1 HDAC11 APBB3 PITX3 CYB561 STAT5A P3H1 LY6D IL36A IGFBP5 ERCC3 TNNI1 KLK12 NUP188 LIPG CSF3 FHIP1A MUC13 PNLIPRP1 MADD CAPN9 SLC6A12 NAB1 KIF5C PRR3 ZBTB24 DMPK CXCR5 IRF6 CCDC185 NTSR1 GRK2 TAPBPL ZMYM1 MEPE APBA3 IRX2 MAB21L3 APOBEC3D TSPYL2 CAP2 TNFRSF13B TAPBP TRIM13 MAT1A PTGES2 DIP2A RTBDN B3GNT3 ABHD10 FYB1 C10orf53 DNHD1 NXPE1 MRS2 SPATA32 PDZRN4 ATP2B3 KCNQ2 PRSS8 LRCH4 MAB21L4 KCNAB1 SLC9A7 OR3A3 CPLANE2 TEF SSX5 PKMYT1 PDIA6 GP1BB STOX1 ROS1 GAST CSRNP3 GPR107 MRTFA DRD2 SALL4 H1-7 TGM1 ALDH1L1 DLX2 MARCO RSPH6A KCTD20 MST1 VAPA CARMIL3 AICDA SULT1B1 GABRR2 PUM1 GUCA1A EIF3A RAD9A MASP2 FGF19 TPP1 STX3 TNXB FBXO38 NEUROD6 COL11A2 FAM135B AAK1 CLDN6 NPR1 ZSWIM5 ARHGAP29 SEC22A CDK5RAP2 GON4L ALDH3B1 LRIT1 FCAR ISG20L2 SLC10A1 IFNA21 TSHB LY75 STIM1 ABCB7

Column: 41419_2023_5788_MOESM3_ESM.txt--Unnamed_524
Caption: on five independent GBM expression datasets for all the human TFs [33] (Supplementary Table **S2**)  Supplementary Table S2
Genes (192): LRRC3 FERD3L IL22RA1 VWCE ART1 CYP2D6 PRG3 PRKAR1A POGK PYY P2RX6 ZNF514 CELA3B NUP43 PLLP B3GNT4 PRKN BMP10 NKX3-1 GRAP2 ANO6 KLC3 STK38L OPRM1 SKP2 CACNG1 IL2RB JAM2 NLRP1 LMTK2 NEURL1 SLC7A1 ITGA4 VWA5B2 CHAT MLANA ZNRF1 NECTIN1 TEX35 HPX HLA-DOB MAP3K20 KRT83 S1PR4 NAT8 TDP1 INSRR WFDC1 SLIT3 IFT52 CHST5 ZNF444 ARPC5 MAP2K2 NPC1L1 ATL1 SMPD2 GATA5 MOCS2 GJD3 PTBP1 RPS3A MGAT1 CD99L2 COLQ TNK1 USP2 CLEC4M TRIM2 TBCA SFTPC SPRR2G CHORDC1 TUB PRX PDK2 DMBT1 MRNIP CCDC102B DNAH17 C8A NEUROD2 GTF2I ITPRID2 DTX3 RNASEL CD79B ZC3H12A L1CAM TMEM94 HMG20B PGK2 GATA1 CPNE6 MRTFA TRPV4 SLC9A1 SAC3D1 A4GNT ZNF835 ASB2 ADM2 CPVL ECE1 HTR3B CCDC87 RPS27L TRIM17 ACTL7A ZNF528 TNFRSF10D SOX10 PTCD3 MPZL1 ITGA2B RET TGFB1 TCP11 B4GALNT3 CNTNAP4 KANK1 MPIG6B MRPL3 STAP2 NUP107 APOA1 KRT38 HERC1 UBR2 PPP3CC CSMD1 CEACAM1 PRIM2 RPS6 RBMY1E CSF1 CNR2 NXPH3 CASD1 CRYBB2 CHRM2 TGIF2 VWA7 TEX11 CD1D FCGRT ITPK1 MAP1A RAD23A SULT1B1 FAM186A MMP26 TDRD3 POLD3 SYCN KBTBD6 PNPLA2 OSMR ADAM20 EPO ZNF174 ATP5IF1 LRRN4 SLC1A7 C1orf116 ASB5 KHNYN RPL3L SLC27A2 COL5A1 L3MBTL1 CCDC14 TLK1 CYP2A6 TSTD2 PTGDR CENPT CDC42EP1 OGFR HTR3A CHD9 STAP1 DNAAF2 TGM3 CAPN6 AGFG1 AARSD1 GNAO1 SVIL BPIFB6 FOXS1 SULT1E1

Column: 41419_2023_5788_MOESM3_ESM.txt--Unnamed_525
Caption: on five independent GBM expression datasets for all the human TFs [33] (Supplementary Table **S2**)  Supplementary Table S2
Genes (194): TCL1A ADA2 BPIFA2 RBPJ CCDC88C ENTREP3 FASTKD3 PRDM9 RGR DET1 TRIM54 DNAH17 BICD1 ADGRL2 ZKSCAN8 NUP50 CLIC1 C11orf16 VNN1 AVPR1B IAPP NT5DC2 FOXB1 TM4SF1 SERPINA9 THOC2 NFKB2 CCL28 SFTPD SMAD9 OLFM1 RBBP9 THBS3 SLC5A10 TRIM10 CHST3 IFNA6 P2RX6 HCN2 SMR3B TRAPPC9 LRRC8E SLC35B1 ZNF524 CYP2A7 RAN TREX2 DCP1A SNTB2 GGCX SULT1C2 GPR21 TES HNRNPR KCNQ4 GSK3A FMNL1 ZNF366 SLC27A2 ZBTB10 CHMP1A PIK3CB PSMD3 SLC7A1 GP1BB GALR2 SLC6A2 UTP6 AVPR2 POLG AGK EFNA2 PRPH2 PKP2 SMG6 TBC1D2B RNASET2 REX1BD FUT3 GAS2L2 FSCB GYPA RASSF5 PRDM12 NPTXR SULT2A1 PCGF1 CPT1A TBC1D5 HES1 SPMAP2 DNA2 NME4 LSG1 UBE2L3 ADARB2 EXO5 HS3ST1 CTSS SMPDL3B OR2H1 TERT TNNC2 CD1C RAB2A OVGP1 SMN1 SIGLEC15 COX19 ADO KCNIP1 MARCO PGLYRP4 DEFB119 BPIFA3 MZF1 CDC25C SYT7 TPPP TAB1 OCA2 FBXO41 MYOZ3 ANGPTL3 TAF6L P2RX2 DDC BSN TRIM14 MAP2K4 GJD2 SERPINB9 APBB1IP KCNA7 ACE2 DKK4 SRP72 IFT57 DERL2 GBX1 RND2 FGF4 GCGR ZFP91 CNGA1 OR3A2 TBXA2R NFATC4 HNF4A BMP15 TONSL SLC10A3 SLC28A1 ERBB2 STARD5 DKKL1 DNAJC22 TSNARE1 L3MBTL1 ZNF93 ZMYM3 NPHS1 SP100 SNCG FRMD1 RRP12 IQCF3 NMBR ITM2C RBM38 RALGDS UTP18 PLEKHA1 TMED5 HDIP1 MSMB FGFR1 CDX1 NKIRAS2 GPRC5D G6PC1 LIMD1 RRP1B PON1 HAO2 SEMA3B IL23A ABHD17B LMAN1L SRC APOBEC2 RUNX2 AFF1 RXRB

Column: 41419_2023_5788_MOESM3_ESM.txt--Unnamed_526
Caption: on five independent GBM expression datasets for all the human TFs [33] (Supplementary Table **S2**)  Supplementary Table S2
Genes (187): ANXA7 NPVF ITGA4 CENPB SYNGR4 ALDOB PPP1R3E SERPING1 IGLL1 TXNDC2 IFNB1 MTO1 SLN PNMA3 FOLH1 POU6F2 NRAP HK3 LRRC41 CENPQ RBP3 COL5A3 ARHGEF28 CD5 RET OR1I1 MATR3 MPP3 KLK11 ZBTB32 PICALM CDKL2 DEPTOR RXFP1 CALN1 NFYB MAP1A DNAH3 STRN IGHMBP2 BRCA1 PTPA SPAG8 CCNB1IP1 PHF1 FAM219B COIL NUDT9 SNRPD1 SRSF1 RXRA GCK BMP10 DMPK KRTAP8-1 SPTBN1 RALGPS2 LMOD2 HPS1 GLYR1 SLC48A1 BLTP1 HCN3 GLP1R BPTF UPB1 TBXAS1 S100A7 SMPDL3B EPHA8 TLR2 GRIP1 FBXW12 CDC25C KCND3 PCMT1 CLDN6 SNX21 WWOX CDC14B SMC5 GSDMB NDST4 ZNRF4 ARHGDIG FAM171A2 BMP1 ITSN1 TFAP2B RPS15A SNX22 UBE2J1 UBOX5 PFN1 CAMLG DNAH9 CD5L TECTA SOX14 MEF2B HYAL1 WLS SLC28A2 OPN1SW HNF1B JRK SFTPB DGKA TDG LRTM1 GALNT2 SLC6A7 SOCS3 LAD1 C20orf144 CACNA1A CCKBR OXA1L SAMD10 TACR2 ZXDB KIFC3 CLDN19 ADTRP CHGA HDHD5 PTGIR SPRN PAK4 HMX1 PSG3 NKX2-1 WASF1 S100A5 C6orf62 LARP4B NHERF4 TBX6 VCL SLC12A9 NOX3 TEX264 LUZP4 MED16 NCKAP1L TAAR2 GIPC3 RAB22A CHRNG NEU3 REEP1 RCE1 CD6 BNC2 CGN SULT1E1 BPIFB6 TACR1 PYY FUT6 POMGNT2 ALPG TNNI1 NDUFAF7 GRIK3 CNPY4 MICA LRRC43 IL2RA GRK6 HNRNPL GUCA1B PWWP2B USP46 GSPT2 CDK5R1 ASPG AMN GBX1 GAGE1 CA4 PGM3 SKP1 RPL10 RANGAP1 TNP2 DESI2

Column: 41419_2023_5788_MOESM3_ESM.txt--Unnamed_527
Caption: on five independent GBM expression datasets for all the human TFs [33] (Supplementary Table **S2**)  Supplementary Table S2
Genes (192): TRHR SARDH ZNF213 MARCKSL1 TBC1D10A PTMA GPR143 HSPD1 PDIA2 PRR14L CD160 VIL1 UXT DCUN1D1 ADM2 KRT31 SRPK3 RAN POLE PHF1 FBXO27 LTB4R2 CACNA1G ATP4A APCS PSG4 TAAR5 PEX2 SLC5A7 SYNE2 VPS13D FAM107A ZDHHC19 SV2A MIOX NPTXR DOK4 ABHD16B C1S KCNAB2 NOTCH3 DGCR8 CADM4 GK2 PPCDC LRRFIP1 CBARP CRELD2 AK2 HRH3 CATSPER3 CD6 PRDM11 PSMB7 EPOR TSPO2 MRPS14 PLK3 TRAT1 ANO2 PARP4 TNPO2 SERPINA1 CDH1 DPT AQP2 FBXL18 NIPAL2 USP9X KRTAP7-1 DLG5 SACK1C PHACTR4 RTKN2 LY6G6C VCF2 TFPT GCNT3 RPL5 SGCD UPF3B ANKRD24 SPDEF EFCAB5 NAB2 SFTPC NWD2 ETNK1 AKAP8L CDK5R2 SPIB SULT2A1 TGFB3 PDC RBP3 IFT56 RRP12 NLRP14 PDIA5 OBSL1 FBXW10B FRMPD1 CPA2 ANK1 GALT NEUROG3 RNF6 SIDT1 FAM110D SLC9A2 THEMIS2 TAS2R1 NENF FAIM SCN5A COBLL1 TAS2R16 ZFAND1 MADCAM1 TYW2 IDE LINGO1 FANCL NHERF2 KCNQ4 CDK2 MSMB PUM2 TACR2 STMN1 SIGLEC5 BCOR NLRP12 C1QC MACROD2 CCK INSRR RAPGEFL1 MST1R FUT1 OPRK1 SPTBN4 RELA TMEM35A GLYATL1 ABCB11 TCF12 LRP4 MCOLN1 IKBKE ODF1 SPATA3 SMOX GYPB SNX32 GPRC5D AP5M1 KIAA1549 KDM4B TP53I11 BACE2 AFF2 ALG13 KLK12 RARG ZBTB37 LRFN2 DHX38 GJC2 GULP1 MCM7 RPIA SERPINB10 IRF5 AKT2 OMP ACTL7A SYT12 TUBGCP2 MYO19 HOOK3 DDX59 PPEF1 LRRC20 TM4SF4 GLRA2 LYPD5 B3GNT7 ELF3 IL3 TNNI2 DLGAP1

Column: 41419_2023_5788_MOESM3_ESM.txt--Unnamed_528
Caption: on five independent GBM expression datasets for all the human TFs [33] (Supplementary Table **S2**)  Supplementary Table S2
Genes (194): TSACC ZNF771 IL9 CHRM4 DDX47 CD6 KYAT1 CACNG6 PANK4 TPSD1 CSH1 TOR4A SERPINB6 PCDHA5 SART1 G3BP2 PCDH7 INTS7 UCN3 ANKRD31 KCNJ12 CEP152 GRIK5 MAGEC2 SEMA4G GRK4 SLC61A1 SUPT3H NPAP1 CACNA1D SLC22A17 PCDHA10 NPBWR2 CSNK1G1 FLOT1 RNF114 VWA5B2 HDAC7 TH TEX15 IVNS1ABP CTSW TAL1 KISS1 POLRMT SLC39A9 SPART SPINK2 EDEM3 KIF2B TRPC5 THBS1 TACSTD2 CTSG SLC28A3 TRIM5 EDDM3A MUC5AC CCDC7 SMAD6 CALHM5 A4GALT BPIFB2 PLK5 CALHM2 MLN UTP18 SCGN ZNF717 SRPX2 AQP8 EPB41L4A SYNGR4 PSG3 KLK2 SZRD1 PYROXD1 GABRB2 ANGPTL2 NTAN1 BCL2L2 KRTAP11-1 UPF3B ZNF507 HRH2 DHX37 ZNF823 ZNF248 ZFP42 SMC1A RASL11B RIPK1 OR10C1 HLA-A PKP2 SMS PIP5K1A STN1 BTRC NUP88 ATG10 GMPPA TRIM46 SMPD1 LRFN2 ANKRD39 ATXN7L1 PPP1R2C SPTSSA STAG1 TEX38 SPTB IL17A ANKRD53 NRXN2 PTBP1 CCDC70 RAB40C CCNE2 BSND CDKL1 TAC3 CSGALNACT1 MME PCSK9 GATA1 TP53I11 ADAMTS13 MOS P2RY4 TAS2R3 TMEM255B NOS1 TDO2 MUC4 PLPPR2 SRP72 LMF1 LY6G6D PYY PGLYRP4 SYNJ1 AFG2B AP3M2 FAM114A2 TMPRSS2 OR2F2 IHH EXOC3L4 GDF3 CLEC4D UBA7 CD5L HCRTR1 EDA GP2 SLC45A2 CRABP2 WDR7 PTGIR FLT4 ETV1 RNFT2 PTCRA MCF2L2 APPL2 FNDC7 KIF12 FTH1 ZNF276 ANKRD60 MRTFA TMLHE PTPRCAP GLT8D1 TBCD PYGO1 SEMA3F C17orf75 SMARCA5 PSG5 CKAP5 OR2H2 SERGEF RPL13 PHIP CUTC GAB4 NEURL1 RPL27 ATOH8 PUS3 TTLL10 HLA-DQB1

Column: 41419_2023_5788_MOESM3_ESM.txt--Unnamed_529
Caption: on five independent GBM expression datasets for all the human TFs [33] (Supplementary Table **S2**)  Supplementary Table S2
Genes (197): TSGA10IP BCL6B POFUT2 PHF7 TCL1A TBC1D8B COX6A2 LRRC1 SOX21 MS4A5 FCGR2A HIPK3 SMPD2 MGAT3 HNF1A LYPD5 INA KLF1 GSTK1 VWA8 GPR21 GH2 RPS2 CCNB1IP1 PBRM1 CYP3A43 CD5 ZDHHC19 MTMR1 HCRTR2 AMHR2 PRELP WIZ BRCA1 HES4 TIMP1 LSM5 SLC4A2 DNAJC27 FCER2 OR1G1 PLA2G12A PRSS50 KAT8 SPEF1 CNR2 UGT3A1 BTNL2 PNPLA7 AVPI1 HELZ MAP3K3 CYP1A2 ELL SPINK4 SP6 MUC13 ATP4A OR10H1 SIM2 PDIA4 PICALM MTRFR LEMD3 HACE1 MEIG1 IL15 IDO1 PDLIM2 KRT84 SNRPD2 ZNF510 SHISAL2A WDR33 SPTBN5 LY6D LDB1 NECTIN1 VIPR2 SLC38A10 SLC22A8 UMOD BMP4 MAPK8IP3 PCDHA5 EDN3 IMPG2 TAF10 RIPK4 PASD1 APPL1 SRSF6 AK1 NRP2 CASKIN1 GFRA4 MLLT1 SMCO1 AGPAT2 TAPBP MME SERPINB8 CRISPLD1 AHSG SNTB2 CRB3 HTR1D RPF1 AFDN ASXL1 SZT2 UCN3 INPP4A CACNB1 LY9 SBF1 TMPRSS3 MAP7D1 ZFP36 FAM222A ABL2 CEP192 PTGER1 SVEP1 SMARCA4 DNAJC2 PPP1R3F CORO1B BLTP1 GDF9 MYL2 MYH2 MTERF4 H3-4 SH3BP4 ZNF107 NMUR1 FOXP3 RAB3D SMARCA1 KRT33B UCN2 ARHGAP32 TM4SF5 BARHL1 SNRPE BMP10 ETV1 ARHGEF7 PCDHA10 LIMS1 NANOS2 GOLGA7B CARD10 TRAF2 HOXD9 TMED9 TAF7L MTHFR KRT72 RUFY1 S100A7A ANGPT4 SEMA7A LGALS3 KIR2DS4 AGER MUC8 GGTLC2 TSSK3 RAB14 COL19A1 PARVB GDF5 GORASP2 CLASRP SPATA16 DHH GABRP TPO ATP6V0A2 SYT4 KRT76 CDKN2AIP REPS2 KRI1 KRT24 SCN4A CBFB AZIN1 SLC46A2 NUTM1 SDK2 DNAJC12 UTP14A NT5C1B LETM1

Column: 41419_2023_5788_MOESM3_ESM.txt--Unnamed_530
Caption: on five independent GBM expression datasets for all the human TFs [33] (Supplementary Table **S2**)  Supplementary Table S2
Genes (197): NPPA TLR1 CKM MED12 TRMT5 VGLL1 TERF1 SGMS1 TRAF3IP3 MTHFR ACTN4 ISOC1 FUT6 PDHA1 MME S1PR2 SLITRK2 DCHS1 PRG3 SLFNL1 CMTM6 WDR73 NDST1 UBE3B TRIM15 CELA2B CDK17 MOBP RAB3GAP2 HSPB3 B3GNT4 SUPT20H MFN2 REXO1 SCN8A SLC9A8 FES MYO7B PHTF2 PSG6 RPL26L1 NRG1 MTIF2 PGLS BANF2 OR10H3 CER1 SLC7A1 SLC6A2 NTRK2 SLC66A3 C3orf18 UGT1A6 PRELID3B TLR2 TMPRSS4 SMPD1 APOA5 ST8SIA4 ADAMTSL5 TMEM95 NKX2-1 LRRC7 OSBPL7 PRLH CPA1 PLEKHF1 RPL10L TSSK2 POLG HTR3A RFPL1 RPS3 TTC27 ZNRF1 CD7 THBS1 ZCCHC2 PTGES2 ADAMTS14 PIGC NEU2 BMP1 PDE3B TNS1 CFB SPP2 CDH18 KCNA5 CACNA1I ZCCHC8 IMPACT CNTFR REN CPA5 SPINT3 ARTN IDUA GDPD3 PATE1 TM2D2 TNFRSF13B CUEDC2 HTR7 LYZL6 C20orf204 TMEM184A CTXN3 CA7 FGF22 GPR135 EIF2AK2 ZNF71 SLC43A3 ZNF443 ZBTB7A RNF5 SCNN1A AGFG2 ACMSD PSMB1 PAK2 DRC9 STEAP4 HES7 RBM48 SLC35F5 SMURF1 MUC5AC ARHGAP6 SYN3 PHC3 UNKL SLC35C1 RAD52 ATF7 TSC2 LIPF INSL6 INHBC GARNL3 ASCL3 SPATA9 TEX13A LSP1 COX17 ACTR3 PFKFB4 TAPT1 SEL1L2 NCK1 PGC COBLL1 WT1 SLC9A5 DNAJC16 NR2C2 KLRK1 ICOSLG SLC24A1 GABRR2 ING4 MAPT SLC14A1 TRIM7 KRT1 TRIM31 SOX30 PUS7L KRTAP4-6 PRSS33 GK PCMTD2 SRD5A2 PI16 TAPBP TLCD3B MMP24 CACNA1A INTS13 CBARP TGFBRAP1 MYH11 RAB3IL1 SCAF1 TAS2R1 HACL2 INHA NRL SGF29 JAG2 TBC1D14 CCR3 CPT1A POU5F2 ATG10 BLK
